Paper: PMC9986671 (part 37 of 57)
Source: Rummagene, which extracts columns of genes from supplementary tables. Genes are given as human symbols even where the study used another organism, and not in the table's order.

Column: 41598_2023_30892_MOESM3_ESM.xlsx-GSE48350-Unnamed_176
Caption: infection (Fig. 1a and Supplementary 1). Pathway Analysis of upregulated genes showed AGE-RAGE and p5**3**  Supplementary Information 3
Genes (43): ACTG1 ANK3 ARL15 ARV1 ATP5F1B ATP6V1C1 ATP6V1E1 BMP2K BPGM CDC42 CNGA3 DHDDS EGR3 ELFN2 ETF1 EXT1 FBXO8 FUNDC2 HDAC1 HNRNPLL IL6R KIAA0232 LINGO1 MAK16 MBOAT2 MKKS MRPS26 MRPS30 NECAP1 PPM1H PPP1R27 PRPF40B PTGFRN RELA RPA2 SCRN3 SEC14L1 SFSWAP SLC25A3 SNRPA1 TFB2M WIPI2 ZNF710

Column: 41598_2023_30892_MOESM3_ESM.xlsx-GSE48350-Unnamed_177
Caption: infection (Fig. 1a and Supplementary 1). Pathway Analysis of upregulated genes showed AGE-RAGE and p5**3**  Supplementary Information 3
Genes (41): AKAP10 APRT ATP6V1E1 BAIAP2 BCAT1 CCDC85B COX5B CTNS DDOST DNAJB11 DSE EGR4 FBXO8 HSP90AB1 IGF1R KIF20B LYAR MED13L MGRN1 MRPL4 NAPG NDUFAF4 NDUFB2 NT5C3A NTRK2 PBRM1 PBXIP1 PEX10 PPP1R3B PRPF40A RAB1B SEC31A SFT2D2 SLC25A6 SUCLA2 SVOP TBC1D22B TGM2 TTC33 WDR7 ZBTB2

Column: 41598_2023_30892_MOESM3_ESM.xlsx-GSE48350-Unnamed_178
Caption: infection (Fig. 1a and Supplementary 1). Pathway Analysis of upregulated genes showed AGE-RAGE and p5**3**  Supplementary Information 3
Genes (40): ADAM19 AIMP2 ARL15 CANX CSNK1D CTSA DCTN6 DNMT3A ENC1 EXT1 FBXL2 FOXK2 GNPTAB KATNB1 KCNJ6 KIAA0232 KIN KRABD5 MRPL2 OCIAD1 PCNP PGPEP1 PLAA PTP4A2 RCHY1 RIN2 RMND1 RPA3 SEC14L1 SLX4 SOS1 SRSF1 TBC1D22A TFB2M TNFRSF21 TRAF7 WDR6 XTBD1 ZBTB1 ZNHIT1

Column: 41598_2023_30892_MOESM3_ESM.xlsx-GSE48350-Unnamed_179
Caption: infection (Fig. 1a and Supplementary 1). Pathway Analysis of upregulated genes showed AGE-RAGE and p5**3**  Supplementary Information 3
Genes (43): ACTN1 AFG2B AGFG2 AIMP1 ANLN B4GALT5 BAIAP2 BCS1L CTU2 DAGLB DCTN5 DNAJC2 EHBP1L1 EIF5A FAM3C HLA-E KRIT1 LRP8 MAP3K3 MLLT1 MYCBP2 NEDD4 PAICS PDCD11 POLR1A PRCP RAE1 RAF1 RFC5 RTF2 SLC12A5 SLC25A33 SPTAN1 SUGP2 SUPT4H1 TASOR TLCD1 TSPAN17 TTC31 VSTM2L YAF2 ZBTB40 ZHX1

Column: 41598_2023_30892_MOESM3_ESM.xlsx-GSE48350-Unnamed_180
Caption: infection (Fig. 1a and Supplementary 1). Pathway Analysis of upregulated genes showed AGE-RAGE and p5**3**  Supplementary Information 3
Genes (43): AIMP2 ALDH6A1 APRT ATP5F1D BCAS3 CDC16 CDC40 CDC42 CDKN2AIP COX15 CSRNP1 CWF19L2 DYNC1H1 EIF5B ETV1 FOXK1 FOXRED1 HNRNPA2B1 IL6R MFSD12 MROH1 MTRF1L NTRK3 OCIAD1 PABPC1 PCBP2 PECAM1 PEX16 POLA1 POLR1D PRC1 RBM48 SEZ6L SIK3 SMARCAL1 SMARCC1 TBC1D24 TLCD1 TNPO3 UBQLN1 USP13 ZC3H6 ZHX2

Column: 41598_2023_30892_MOESM3_ESM.xlsx-GSE48350-Unnamed_181
Caption: infection (Fig. 1a and Supplementary 1). Pathway Analysis of upregulated genes showed AGE-RAGE and p5**3**  Supplementary Information 3
Genes (43): ALDH6A1 ALG9 ANLN APH1A BCAS3 BLTP2 BTD CALU CCNI CROT E2F3 EEF1E1 FBXL2 HLTF HTRA2 JADE2 KCTD10 LAMA1 LRP8 METTL17 MYCBP2 NDUFB7 PCBP2 PCDH8 PDCD2 PEG3 PEX19 PIK3R4 PPP1R15A PRPF40B RBBP4 RNFT2 RPP25 SHROOM1 SLC25A26 SPRYD7 STX12 TOX4 TRIM35 TTC7B VGF ZBTB40 ZNF512

Column: 41598_2023_30892_MOESM3_ESM.xlsx-GSE48350-Unnamed_182
Caption: infection (Fig. 1a and Supplementary 1). Pathway Analysis of upregulated genes showed AGE-RAGE and p5**3**  Supplementary Information 3
Genes (41): ATP6V1B2 ATP6V1C1 CCDC85C COX16 DNAJB14 EIF3E EIF5B ERI3 FAM76B FXR2 GMPR2 GNAI3 GTF2A1 HNRNPA0 KALRN MAP3K20 N4BP2 NAPA NAT14 NDUFAF1 NDUFAF7 NSRP1 NXT2 ORMDL1 OXLD1 P4HB PRPF40A RAD23A RAP2A RFC3 RGL2 RNF31 RNF38 SCAF11 SORL1 SPRYD4 SRM SUB1 TIMM50 UBE2Z VPS52

Column: 41598_2023_30892_MOESM3_ESM.xlsx-GSE48350-Unnamed_183
Caption: infection (Fig. 1a and Supplementary 1). Pathway Analysis of upregulated genes showed AGE-RAGE and p5**3**  Supplementary Information 3
Genes (42): ARFGAP1 ARHGEF28 ATXN10 BNIP1 CCR1 CDC73 CRH CWF19L1 DPCD FLYWCH2 FOXRED2 GTF3C5 HDAC5 HNRNPA3 INPP5J KCTD13 KHK MRPS35 MYO16 MYO9B NDUFAF5 NDUFB9 NOL12 ORMDL1 PGRMC1 PLEC PLEKHB1 PPP1R12A PTPRS RAP1GDS1 RAP2B RNASEH1 RTF2 SAP18 SLC11A2 SREBF2 TRIM32 TTC7A TXN2 VPS13C XRCC3 ZBTB2

Column: 41598_2023_30892_MOESM3_ESM.xlsx-GSE48350-Unnamed_184
Caption: infection (Fig. 1a and Supplementary 1). Pathway Analysis of upregulated genes showed AGE-RAGE and p5**3**  Supplementary Information 3
Genes (42): ARFGAP2 CALU CCDC85B CCNI COX11 COX6C DNMT3A E2F3 EIF3F FAM32A FAM76B FEM1A GPALPP1 HMGCLL1 INA INTS1 INTS7 MAP7D1 METTL14 MIEN1 MRPS12 MTPN N4BP2 NAT10 NDUFAF7 NDUFB3 NRXN2 OTUD7B PARL PEX13 PRF1 RAP2B RBBP6 RO60 RTN4 SCAND1 SNIP1 SRSF1 SYNCRIP SYT17 YOD1 ZNF324B

Column: 41598_2023_30892_MOESM3_ESM.xlsx-GSE48350-Unnamed_185
Caption: infection (Fig. 1a and Supplementary 1). Pathway Analysis of upregulated genes showed AGE-RAGE and p5**3**  Supplementary Information 3
Genes (41): ATP6V0A1 BCS1L CAND1 CCP110 CDC16 CDC5L CNTNAP5 EIF1B EIF4H EPB41 FITM2 G6PD JMJD1C KATNB1 KHK KIZ LOC728743 MGAT2 MRPS10 NDUFAF1 NDUFAF3 NELL2 NFS1 NUFIP1 ODF2L PDLIM1 PPP3CB RAB28 RAF1 SEC23B SLC25A16 SNX5 SUMO1 SURF2 TIMM44 TLCD1 TP53INP1 VPS37D YIF1A ZBTB45 ZFP91

Column: 41598_2023_30892_MOESM3_ESM.xlsx-GSE48350-Unnamed_186
Caption: infection (Fig. 1a and Supplementary 1). Pathway Analysis of upregulated genes showed AGE-RAGE and p5**3**  Supplementary Information 3
Genes (41): ACTB AGPAT5 AIMP2 AP2A1 AP4B1 ATF7IP CACNA1G CALU CBS COX5A COX7C DYNC1H1 EIF4H FOXK2 GM2A GNA13 HERPUD1 KGD4 KIAA0232 KIF3B KLHL42 KRIT1 MRPS17 NELL1 PAG1 PCM1 PEX14 PPM1A PPP1R3E RBBP7 RGL2 RPS6KC1 SEC23IP SMC1A THUMPD3 TMEM50B TRIM11 UNC79 VPS4B YDJC ZBTB44

Column: 41598_2023_30892_MOESM3_ESM.xlsx-GSE48350-Unnamed_187
Caption: infection (Fig. 1a and Supplementary 1). Pathway Analysis of upregulated genes showed AGE-RAGE and p5**3**  Supplementary Information 3
Genes (42): ABLIM2 ACTR1B AHI1 AKAP13 ALDH6A1 AP1G1 CCDC121 CCNL2 CES2 COX7B E2F1 EIF3B EIF3M EIF4E FAM168A GPALPP1 GRK5 HDAC3 HNRNPUL1 ID3 IKZF1 KRIT1 METAP1D MGAT2 MLLT1 NANP NCKIPSD NECAP2 NEMF NTNG1 NUDCD3 NUDT7 OXCT1 PKM POLA2 RELA SMDT1 VMP1 WASF2 YIPF3 ZBTB45 ZBTB5

Column: 41598_2023_30892_MOESM3_ESM.xlsx-GSE48350-Unnamed_188
Caption: infection (Fig. 1a and Supplementary 1). Pathway Analysis of upregulated genes showed AGE-RAGE and p5**3**  Supplementary Information 3
Genes (41): ACTR1A AKAP10 ASPH C1D CAMTA1 CCP110 CTDSP2 DRAM1 E2F1 E2F3 FAM76B FBXO8 FGF18 FOXRED1 KLHL7 LDLRAD4 METAP1D MGAT2 MIS18A MRPS15 MRPS16 MRPS30 NECAP1 NOL12 NTNG2 NUDCD3 POLR2L PPM1L RAI1 RCHY1 RRM1 SCN8A SIN3A SNRK SNRPB2 SPRYD4 SPRYD7 TDG TOP2B UIMC1 ZBTB3

Column: 41598_2023_30892_MOESM3_ESM.xlsx-GSE48350-Unnamed_189
Caption: infection (Fig. 1a and Supplementary 1). Pathway Analysis of upregulated genes showed AGE-RAGE and p5**3**  Supplementary Information 3
Genes (42): AP3M2 BABAM2 CCAR2 CCDC82 CCNL1 CCT4 CNNM2 CRH CWF19L2 DDX25 ETF1 FEM1A GRIK5 HLTF IRAK2 KLHL7 MKRN2 MRPS12 MRPS26 MYO5A NAT10 NDUFA7 NEDD8-MDP1 NOA1 ORMDL3 PCM1 PEX10 PEX26 POLD2 PPIC PPM1G PPP1CA PPP6R2 RBBP7 RGL2 SGSM2 SLC25A28 SSB TIMM8B UBE2F XTBD1 ZCCHC12

Column: 41598_2023_30892_MOESM3_ESM.xlsx-GSE48350-Unnamed_190
Caption: infection (Fig. 1a and Supplementary 1). Pathway Analysis of upregulated genes showed AGE-RAGE and p5**3**  Supplementary Information 3
Genes (43): AKAP10 BABAM2 BAD BRCA1 CCDC85B CDC23 CFLAR DCAF15 DRAM2 EIF4E EIF4E2 EPHB3 GPAA1 GRK6 GSPT1 HNRNPA3 HOMEZ IVNS1ABP KATNA1 KIF1B MICAL2 MSX1 NAT10 NDUFAB1 NEU1 NRXN1 NUDCD1 OTUD7B OTULIN PIK3C3 PLEKHA7 POLR1C PRPF40B RGP1 SST TNPO2 TRDMT1 TSHZ1 TTC23 VMP1 WTAP ZCCHC17 ZDHHC3

Column: 41598_2023_30892_MOESM3_ESM.xlsx-GSE48350-Unnamed_191
Caption: infection (Fig. 1a and Supplementary 1). Pathway Analysis of upregulated genes showed AGE-RAGE and p5**3**  Supplementary Information 3
Genes (43): AKAP11 AP2A1 CCNYL1 CHAMP1 CRMP1 DDHD1 E2F2 EFHC1 EPHA4 EPM2AIP1 FDPS HERC5 IGF1 METAP1D MGST3 MMAB NAT14 NCOA2 NDUFA3 NDUFA5 NIPSNAP3B OTUD5 PIK3AP1 PPP3CB PSME3IP1 RAD1 RAE1 RTN1 SASH1 SEC14L1 SEC23IP SFT2D2 SLC25A28 SLC7A11 SNRPD1 SPG11 SYT11 TNFAIP1 TOP1 TTC9 UBE2I VPS52 ZHX1

Column: 41598_2023_30892_MOESM3_ESM.xlsx-GSE48350-Unnamed_192
Caption: infection (Fig. 1a and Supplementary 1). Pathway Analysis of upregulated genes showed AGE-RAGE and p5**3**  Supplementary Information 3
Genes (41): ACTR1B AKAP13 APLF COX16 DNAJB5 DNAJB9 EPHA7 ESYT2 ETF1 FBXL19 FBXO3 IGF2R KIF15 KLHL8 MGA MLX NARF NDUFA7 NUP188 OTULIN PCM1 PEX16 PNRC1 POLR2G PPCS PPM1E PPP1R12B PPP1R18 RAC1 RASSF5 SLC25A33 SMARCA2 SREBF2 ST6GALNAC4 STARD3NL SUPT4H1 TIMM8A TNPO3 TTC27 USB1 ZNF184

Column: 41598_2023_30892_MOESM3_ESM.xlsx-GSE48350-Unnamed_193
Caption: infection (Fig. 1a and Supplementary 1). Pathway Analysis of upregulated genes showed AGE-RAGE and p5**3**  Supplementary Information 3
Genes (42): ACTR1B AIMP2 AKAP11 ARL15 ATP5PF BCAS2 BDP1 COX17 CTSS DCLRE1C E2F3 EPC1 EPG5 EXT2 FBXL15 HERPUD1 HNRNPA3 IMMT LASP1 LRRC8A MAD2L1 MANBAL MAP3K3 MRPS2 NDUFA2 NSRP1 NUDCD1 OCIAD1 PARD6A PRDM4 PSME3IP1 PTPN12 PTPN9 RAP2B SDF2 SGSM2 SMARCAL1 SSX2IP TACO1 TTC12 UBE2A ZNF500

Column: 41598_2023_30892_MOESM3_ESM.xlsx-GSE48350-Unnamed_194
Caption: infection (Fig. 1a and Supplementary 1). Pathway Analysis of upregulated genes showed AGE-RAGE and p5**3**  Supplementary Information 3
Genes (41): ABLIM2 ADRM1 ALDH6A1 BBS4 BBS7 CDC42BPB CHFR CNKSR3 COX6A1 DCAF11 EIF3B EIF3M EIF5B ENTPD4 FBXO8 FEM1A HDGF HNRNPLL MANBAL MTRF1L MYBL1 NKIRAS2 PCF11 PEX19 PRPF40A QSOX2 RCL1 RNFT2 RRM1 RTF2 SEL1L SLC25A4 SNRPD3 SYNCRIP TMEM41A TRIM37 TXN2 U2SURP WNK2 ZFAND5 ZNF622

Column: 41598_2023_30892_MOESM3_ESM.xlsx-GSE48350-Unnamed_195
Caption: infection (Fig. 1a and Supplementary 1). Pathway Analysis of upregulated genes showed AGE-RAGE and p5**3**  Supplementary Information 3
Genes (42): ACTG1 ACTN1 AHI1 ATXN7L1 BNIP3 CFLAR COX8A EIF3E EIF3K EPHB2 FEM1A GNB1 GNG4 IMMP2L KIF13B MMAB MRAP2 MRTFB NDUFAF2 NTAQ1 NUDCD3 OXR1 PIKFYVE PLEKHB2 RAD1 REV3L SCFD2 SDF2 SEC22A SLC25A4 SMIM13 SPRYD3 TAF8 TCERG1 TFB2M TLCD1 TMEM242 UBE3B UNC93B1 VMA22 WASF2 YARS2

Column: 41598_2023_30892_MOESM3_ESM.xlsx-GSE48350-Unnamed_196
Caption: infection (Fig. 1a and Supplementary 1). Pathway Analysis of upregulated genes showed AGE-RAGE and p5**3**  Supplementary Information 3
Genes (41): ACTR1A AIMP1 ARHGEF2 BTD CALU CAP1 CHAMP1 COMMD4 COX8A CPNE4 EIF3F EIF3M FAM3C FBXL14 GAPDH GNAQ GNPTAB ISCA1 MBOAT7 MGA MKKS ORMDL1 PCBP2 PELO PTPN12 RCOR1 SLC25A11 SLC25A25 SLC25A32 SLITRK1 SRF SRP19 TAF6 TBC1D22B TIMM50 TOX4 UBE2N UBE2Z ZER1 ZIC5 ZNRD2

Column: 41598_2023_30892_MOESM3_ESM.xlsx-GSE48350-Unnamed_197
Caption: infection (Fig. 1a and Supplementary 1). Pathway Analysis of upregulated genes showed AGE-RAGE and p5**3**  Supplementary Information 3
Genes (41): ACTG1 ARID2 ASB8 BTN3A1 CANX CCNF CD37 CYB5B DHRS7B DNAJB12 EI24 FAM76B FBXL7 FBXO9 KDELR1 KLF3 MRE11 MRPS22 MRPS28 NAPB NARF PACRG PDCD2 PNRC2 POLA1 RANBP10 RNFT2 SDF2 SEC22C SLC12A9 SLC25A38 STUB1 TBC1D32 TENT2 TMEM121B TRIM38 TTC19 TTC31 TXNL1 UBE2O ZNF823

Column: 41598_2023_30892_MOESM3_ESM.xlsx-GSE48350-Unnamed_198
Caption: infection (Fig. 1a and Supplementary 1). Pathway Analysis of upregulated genes showed AGE-RAGE and p5**3**  Supplementary Information 3
Genes (42): ACOT13 ALG3 ALG8 APTX ARHGEF1 ASXL1 CAB39 CCNC CCND2 COMMD1 CSTF1 CTNS CUL4A DNAJA2 DNAJB12 EIF3E ETV5 GEN1 GTF3C1 KCNJ4 LOC728743 MGAT5B MICU1 MRPS23 NAA15 NABP1 NDUFAF7 NDUFV3 NECAP2 NUP188 PBRM1 PCSK2 PPP1R15A SPTAN1 STRADA SUGP2 THUMPD3 TTC17 UBE2K UPRT WBP4 ZFP91

Column: 41598_2023_30892_MOESM3_ESM.xlsx-GSE48350-Unnamed_199
Caption: infection (Fig. 1a and Supplementary 1). Pathway Analysis of upregulated genes showed AGE-RAGE and p5**3**  Supplementary Information 3
Genes (40): ACAD9 ATP6V1G1 BECN1 CD53 COMMD7 CSNK1D CWF19L1 DEPDC5 DNAJB12 DNAJB14 EIF3D GTF2A1 HERC4 HIVEP1 ICE2 KRAS MCOLN1 MFAP1 MLLT1 MRPS12 MRPS21 MRPS27 MRPS33 NAPA NDUFV2 NELL2 NRP1 OSTF1 OXLD1 PDE6D POLE4 PTPN4 RERE SDHC SLIRP SPAG7 WARS1 YDJC YIF1A ZDHHC2

Column: 41598_2023_30892_MOESM3_ESM.xlsx-GSE48350-Unnamed_200
Caption: infection (Fig. 1a and Supplementary 1). Pathway Analysis of upregulated genes showed AGE-RAGE and p5**3**  Supplementary Information 3
Genes (41): ACOT13 ANK2 ASXL2 ATXN7L1 BABAM2 CACNG2 CCS CIRBP CNTLN CROT DEGS1 DERL1 ECHDC1 EEF1D EIF3B EPB41 IMMP1L MMAB MRPS21 MSL1 N4BP2 NDUFB6 PHTF2 PTPN2 PTPRR RCHY1 RELA RUSC2 SBF1 SDHD SLC25A38 SLIRP STK40 SYK TAF5 TFB2M TTC7A VMA22 YIF1B ZDHHC12 ZFAND5

Column: 41598_2023_30892_MOESM3_ESM.xlsx-GSE48350-Unnamed_201
Caption: infection (Fig. 1a and Supplementary 1). Pathway Analysis of upregulated genes showed AGE-RAGE and p5**3**  Supplementary Information 3
Genes (42): ACOT13 ACOX3 ANO6 ARSB ATP5MK CACNG3 CASK CCNL1 CISD1 COX5A DYRK2 EIF3B EIF3I EIF3K FAM53C HERPUD1 HM13 LTV1 MAK16 MAP3K1 MRPS23 MRPS33 NDUFAF1 PCDH10 PEBP1 POLE3 PPA2 PPIA PRPF40A PSPC1 PTP4A1 RAP2A RNF26 SDK2 SLC25A36 SLC7A11 TAF3 TNRC6B TOX4 TXN2 ZFHX3 ZNRF1

Column: 41598_2023_30892_MOESM3_ESM.xlsx-GSE48350-Unnamed_202
Caption: infection (Fig. 1a and Supplementary 1). Pathway Analysis of upregulated genes showed AGE-RAGE and p5**3**  Supplementary Information 3
Genes (41): AKAP13 ALG3 ARPC4-TTLL3 ASXL2 CCNC CEP152 CLVS1 COMMD6 DNAJB11 DNAJB14 DNAJC3 EIF3B EPC1 ETS2 FAM3C HP1BP3 IFT46 KIF9 LTV1 MBTPS2 MNT MRPS2 NOL12 PAICS PCNP PDHA1 PRCC PRPF40B PUF60 RAP2B RERE SDHD SLC12A7 SLC25A32 SMARCAL1 SPRYD3 SREBF2 TRIM17 VCPIP1 WASL ZBTB1

Column: 41598_2023_30892_MOESM3_ESM.xlsx-GSE48350-Unnamed_203
Caption: infection (Fig. 1a and Supplementary 1). Pathway Analysis of upregulated genes showed AGE-RAGE and p5**3**  Supplementary Information 3
Genes (41): ACTB ACTR1A ARVCF ATP5PD BBS12 CAVIN1 CSNK1D DEAF1 DUS2 DYRK3 EIF3B ERCC8 FBXL4 GALT ISCA1 KCTD10 MRPS21 MTOR MYO9B NARS1 NDUFB2 NGLY1 PCCB PGRMC2 PLAA PPM1G PTPRF RBBP7 SDHA SMARCA4 SNRPD2 SPAG9 TBC1D22A THUMPD3 TOX4 TRIM37 TTC7A UBAP2L UBE2C UCHL3 UFC1

Column: 41598_2023_30892_MOESM3_ESM.xlsx-GSE48350-Unnamed_204
Caption: infection (Fig. 1a and Supplementary 1). Pathway Analysis of upregulated genes showed AGE-RAGE and p5**3**  Supplementary Information 3
Genes (40): ACOT13 ACTR1B AFF3 AKAP12 ALG1 ARL6IP1 ARL6IP6 BSG CALN1 CCDC88A CNKSR3 DCAF16 EIF3F FAM3C GEMIN6 GPD1L HERC1 IVNS1ABP KAZALD1 MAPRE3 MGAT2 MRPS16 NINJ1 PCDH8 PIK3C3 PITPNC1 POLR3A PPM1D RAF1 RO60 SDHB SLC25A20 SPRYD4 TAX1BP1 TFB2M TOX4 VTA1 ZBTB5 ZDHHC16 ZDHHC3

Column: 41598_2023_30892_MOESM3_ESM.xlsx-GSE48350-Unnamed_205
Caption: infection (Fig. 1a and Supplementary 1). Pathway Analysis of upregulated genes showed AGE-RAGE and p5**3**  Supplementary Information 3
Genes (37): AKAP11 CADPS CANX CCDC134 CCP110 CCT7 CFDP1 CNOT10 COX19 DHDDS DNAJB11 DNAJC8 EPC1 FAM32A FLYWCH2 FNIP1 FOXRED1 ITFG1 KIF9 LASP1 NUDCD3 PCLAF PITPNC1 PPIA PYROXD1 RHOQ RPS27 SEC23IP SLC25A28 SLC25A33 SNRPD2 SRRM2 TMPO TRIM25 VPS29 ZBTB4 ZHX1

Column: 41598_2023_30892_MOESM3_ESM.xlsx-GSE48350-Unnamed_206
Caption: infection (Fig. 1a and Supplementary 1). Pathway Analysis of upregulated genes showed AGE-RAGE and p5**3**  Supplementary Information 3
Genes (39): AASDHPPT AFF1 CAND1 CCNYL1 CDC42 CMC2 COMMD4 DAGLB DCP2 DIABLO DOLPP1 EIF1B EPG5 EPHA4 FBXL15 GAN KIF21A MAN1A2 MRPS11 NDUFB11 PAN2 PPA2 PSPC1 PUF60 SGSM3 SLC25A23 SLC25A36 SLU7 SNRPD1 SYN1 TBC1D22A TBC1D25 TES THUMPD3 TRMT13 TSG101 UBE2I UFC1 ZBTB3

Column: 41598_2023_30892_MOESM3_ESM.xlsx-GSE48350-Unnamed_207
Caption: infection (Fig. 1a and Supplementary 1). Pathway Analysis of upregulated genes showed AGE-RAGE and p5**3**  Supplementary Information 3
Genes (39): ATP5F1B ATP9B BNIP1 CCAR2 CCNL1 COX7C COX8A CTU2 FBXL16 GGNBP2 HNRNPA2B1 KCTD10 MRPS33 NASP NDUFB11 NME1 PCIF1 PEMT POLR2B PPIH PPP1R9B RAC3 RB1CC1 RRP1 SCARB2 SLC25A28 SMARCC1 SOS2 SPRYD3 STX12 TAX1BP1 TBC1D22B TBC1D24 THAP2 TIMM50 TNRC6B UBA6 UNC79 ZNF721

Column: 41598_2023_30892_MOESM3_ESM.xlsx-GSE48350-Unnamed_208
Caption: infection (Fig. 1a and Supplementary 1). Pathway Analysis of upregulated genes showed AGE-RAGE and p5**3**  Supplementary Information 3
Genes (39): APRT ATP6V1G2 BNIP2 CCNL1 CNN2 COX15 DCAKD EPHA8 FAM32A GDAP1 GPALPP1 GRINA KIF9 KLHL21 MAGED2 MYO18A NARF NCOA2 NUDCD3 ORMDL1 PABPC1 PARD6A POLR2E POR PPIA PRPF40A PSEN2 RPS14 SEC23B SLC12A9 SLC43A2 SMC5 SPG21 SUB1 SUPT4H1 TBC1D25 TCERG1 TSPAN31 UBA1

Column: 41598_2023_30892_MOESM3_ESM.xlsx-GSE48350-Unnamed_209
Caption: infection (Fig. 1a and Supplementary 1). Pathway Analysis of upregulated genes showed AGE-RAGE and p5**3**  Supplementary Information 3
Genes (39): AFG2B ALG8 ARHGEF2 ARL6IP1 CIRBP COX18 CSTF3 EIF3B FAM76B GAN GFOD1 GRK6 HERC2 HP1BP3 HS3ST2 KLHL22 MRPS30 MRPS31 NAPA NSD2 NUP188 PCM1 PPID PTTG1IP RAP2B RCOR3 RNFT1 SAP18 SIL1 SMC3 SYK TFB2M TOR1AIP2 TRIM17 TTC14 UBQLN1 UBXN2A WDFY2 ZNF740

Column: 41598_2023_30892_MOESM3_ESM.xlsx-GSE48350-Unnamed_210
Caption: infection (Fig. 1a and Supplementary 1). Pathway Analysis of upregulated genes showed AGE-RAGE and p5**3**  Supplementary Information 3
Genes (39): ABT1 AKAP10 ATP5F1E C2CD2L CDC37L1 DCAKD DCUN1D3 DEPDC5 DIABLO EIF1B EIF4A3 EIF4H FAM20B FLAD1 GFOD2 GNAI3 GSPT2 HTRA2 KCTD13 KLHL12 MAPK11 MRPS33 MTR NLE1 OGDHL PCIF1 PHYHIP PTPN1 RAF1 RPS6KA5 RRM1 SMARCC1 SREBF2 STARD3NL TAX1BP1 TJAP1 WDR89 ZFAND6 ZNF500

Column: 41598_2023_30892_MOESM3_ESM.xlsx-GSE48350-Unnamed_211
Caption: infection (Fig. 1a and Supplementary 1). Pathway Analysis of upregulated genes showed AGE-RAGE and p5**3**  Supplementary Information 3
Genes (40): AARS2 ACTG1 ADSS2 ALG3 ARVCF CAPN15 CCAR1 CD320 COX5B E2F1 FLAD1 GNB1 GPALPP1 HIGD1A HLTF IMP3 INPPL1 MICU1 MRTFA MTTP NCOA3 NEDD8-MDP1 PABPC1 PDHX PPIA PPP2R1A REST RNF24 STX1A TGIF1 TIMM44 TIMM50 TLCD1 TOX4 TTC19 UBA6 VPS54 YIF1A ZBTB3 ZMYND11

Column: 41598_2023_30892_MOESM3_ESM.xlsx-GSE48350-Unnamed_212
Caption: infection (Fig. 1a and Supplementary 1). Pathway Analysis of upregulated genes showed AGE-RAGE and p5**3**  Supplementary Information 3
Genes (38): AARS2 AGPAT5 AIDA AKAP11 AMFR AP4B1 APH1A ATR CNNM2 COX15 COX18 CSNK1D E2F2 ERI3 ESCO1 GAB1 HERC5 HNRNPA0 KHSRP MRPS30 NABP1 NAV2 NME1-NME2 OGFOD1 PABPC1 PCNP RAP2A RBM14 SAP130 SCAF11 SHOC2 SST STK40 TMEM263 TOR1AIP1 TTC5 WARS2 ZBTB1

Column: 41598_2023_30892_MOESM3_ESM.xlsx-GSE48350-Unnamed_213
Caption: infection (Fig. 1a and Supplementary 1). Pathway Analysis of upregulated genes showed AGE-RAGE and p5**3**  Supplementary Information 3
Genes (40): ALG3 ARL15 ATP5F1D ATP9B BSG CCNB1 CCNG1 CCT7 CHORDC1 COX18 CSNK1E CWF19L2 DCAKD DCUN1D1 DDX1 DEGS1 ELOC EPHA10 ETS2 FAM53C FOXJ3 GFM2 MICU1 NUDCD1 PCNP POLE3 PTPN1 RAP1GDS1 RAP2B RGMB RNASEH1 SLC25A20 SLC43A2 SNIP1 STK40 TFG UVSSA VIP XRCC3 YWHAZ

Column: 41598_2023_30892_MOESM3_ESM.xlsx-GSE48350-Unnamed_214
Caption: infection (Fig. 1a and Supplementary 1). Pathway Analysis of upregulated genes showed AGE-RAGE and p5**3**  Supplementary Information 3
Genes (39): ACTG1 ACTN1 ACTR3B ANO3 ATP5PD CAB39 CANX CFDP1 COX11 COX17 DDX55 EIF4E ELF1 EMC9 HTRA2 IMP4 KAT7 KIAA0232 LMTK2 LUC7L MGAT2 MKRN1 MRPS11 NAPA NDUFA7 NDUFAB1 ORMDL3 RAB7A RBM45 RNF6 SARAF SDF2 SEC23B SMARCA2 TAB2 TBC1D13 TMEM63C TRIM25 VPS29

Column: 41598_2023_30892_MOESM3_ESM.xlsx-GSE48350-Unnamed_215
Caption: infection (Fig. 1a and Supplementary 1). Pathway Analysis of upregulated genes showed AGE-RAGE and p5**3**  Supplementary Information 3
Genes (40): AAMP ANKFN1 B4GALNT4 BBS4 CABLES2 CALM3 CCNL2 CIRBP COX10 CYC1 DDX54 ELOC EPC1 FAM32A GFOD1 GNAI3 GPALPP1 HNRNPLL HNRNPUL1 IDH3G IFT27 IGF1R KCNK3 LNP1 LSM14A MAP3K3 MIF NME1-NME2 PCDH17 PEX16 PLD3 PPA2 RAD1 RNF2 RNGTT RRP1 SLC12A6 SLC7A11 VPS18 ZBTB4

Column: 41598_2023_30892_MOESM3_ESM.xlsx-GSE48350-Unnamed_216
Caption: infection (Fig. 1a and Supplementary 1). Pathway Analysis of upregulated genes showed AGE-RAGE and p5**3**  Supplementary Information 3
Genes (39): ACTR1A AGFG2 ALG3 ALS2 ATP5MG ATP6V1E1 BCS1L CD74 CDC37 COX8A DELE1 DNAJB11 EEF1E1 ENTR1 EXOSC5 FAM3C FBN1 HCN1 MBNL1 MYL12A OTUD5 OXCT1 PCIF1 PEX2 PITPNM3 PPCS RCOR3 RNASEH1 RNF103-CHMP3 SEC31A SLC25A25 SSB TBC1D22A TTC1 TXNL1 UBE2I VAPA VCPIP1 XIAP

Column: 41598_2023_30892_MOESM3_ESM.xlsx-GSE48350-Unnamed_217
Caption: infection (Fig. 1a and Supplementary 1). Pathway Analysis of upregulated genes showed AGE-RAGE and p5**3**  Supplementary Information 3
Genes (39): BLVRB CAP1 CDC5L CFDP1 COG8 DNAAF2 GRK5 KIZ MNT MRPS33 MXI1 MYL12B NAPA NARF NDUFA3 NDUFA7 NFYB ODAD3 PCNP PDHA1 PEX1 PEX13 PSIP1 RAB14 RGL2 SARAF SEC14L1 SLC12A7 SMC5 SPRYD4 STAT5A TBC1D13 TGM2 TIMM44 TMPO TRIM13 TTC23 XPO1 XRN1

Column: 41598_2023_30892_MOESM3_ESM.xlsx-GSE48350-Unnamed_218
Caption: infection (Fig. 1a and Supplementary 1). Pathway Analysis of upregulated genes showed AGE-RAGE and p5**3**  Supplementary Information 3
Genes (38): AHI1 APTX ARFGEF2 ARL6IP6 ARMC7 ASXL1 ATP2A2 ATP6V1G1 ATP6V1G2 DHRS7B EGR1 EXOSC3 FAM76B GBF1 GNAI3 HNRNPA3 IL9R KGD4 MRPS22 NICN1 NKIRAS1 PCIF1 PGBD5 PJA1 PSME3IP1 QSER1 RCOR1 RXRB SMC3 TBC1D2B THAP7 TMED10 TTC1 UBE2J1 UBE2Z VAPB ZDHHC23 ZMYND19

Column: 41598_2023_30892_MOESM3_ESM.xlsx-GSE48350-Unnamed_219
Caption: infection (Fig. 1a and Supplementary 1). Pathway Analysis of upregulated genes showed AGE-RAGE and p5**3**  Supplementary Information 3
Genes (37): BBS1 BLTP3A CAMKK2 CCT7 COX10 DCTN6 DHX35 DNAJA3 EIF1B GORASP2 GPALPP1 HMGA1 IMP4 KIF13A MBTD1 MIB2 MKRN1 MNT MRPS23 NDUFA6 NFKBIL1 NUP93 PCIF1 PEX10 PLCL2 PODXL2 PPP1R3E RAB27B RTN4 SMC4 SUGP2 SYT11 TBC1D10B TRIAP1 TTC19 TTC7A VMP1

Column: 41598_2023_30892_MOESM3_ESM.xlsx-GSE48350-Unnamed_220
Caption: infection (Fig. 1a and Supplementary 1). Pathway Analysis of upregulated genes showed AGE-RAGE and p5**3**  Supplementary Information 3
Genes (37): AARS2 AFF4 ALG1 AP2A1 APTX ARRDC4 CAP2 CCT4 DRG1 ELK4 ERAP1 EXOSC4 GABPA HMBS KHSRP MGAT4B MKRN2 MMAB MRPS18B MRPS30 NDUFS6 OSGIN2 PEDS1-UBE2V1 PLD3 PTDSS1 RRBP1 SDHA SEC23IP TFB2M TRIB3 TTC17 UBE2A UBE2F UBE2T YES1 ZNF3 ZNF704

Column: 41598_2023_30892_MOESM3_ESM.xlsx-GSE48350-Unnamed_221
Caption: infection (Fig. 1a and Supplementary 1). Pathway Analysis of upregulated genes showed AGE-RAGE and p5**3**  Supplementary Information 3
Genes (38): APRT ASAP1 BABAM1 BLVRB CCT2 COX5B CRNKL1 DRG2 ELOC ESF1 FOXJ3 GGNBP2 HIVEP1 KLHL2 MAN1A2 MED13L MFSD12 MGA PABIR1 PEX16 PRKDC PTK2 REST RPL36A-HNRNPH2 RTF1 SSH2 ST8SIA5 SUN2 TBC1D13 THAP6 TLN1 TMEM256 TTC4 TTC8 UBA2 UVSSA YARS1 YIF1A

Column: 41598_2023_30892_MOESM3_ESM.xlsx-GSE48350-Unnamed_222
Caption: infection (Fig. 1a and Supplementary 1). Pathway Analysis of upregulated genes showed AGE-RAGE and p5**3**  Supplementary Information 3
Genes (37): ALCAM ALDH6A1 ARPP19 CAMTA1 CFDP1 CLCN3 CLK1 COX20 COX5A EAPP EDN1 EZR GPRIN1 IMMT KRAS LMTK2 MGAT2 MKKS MKRN1 MYCBP2 NEDD4 NUP42 PANK2 PEX19 PPP3CA SCN3B SGSM2 SMARCA4 THAP2 TOX4 TP53BP2 TRIM37 TXNL1 UBE2B VMP1 YWHAH ZBTB5

Column: 41598_2023_30892_MOESM3_ESM.xlsx-GSE48350-Unnamed_223
Caption: infection (Fig. 1a and Supplementary 1). Pathway Analysis of upregulated genes showed AGE-RAGE and p5**3**  Supplementary Information 3
Genes (38): ACVR1B AGGF1 AKAP13 ANO6 ATP6AP1 BLOC1S4 CDC5L DDX28 ETV5 H3C7 HP1BP3 ISCA1 JMJD6 KIF9 KLHL7 MAP7D1 MSX1 NDUFAF7 NUP155 OBSL1 OSGEP OTUD3 OTUD5 PAK2 PPP1R3B PPP1R3F RAB11FIP4 RPL35A SPRYD4 STX10 TFG TTC23 UBE2B UBE2W VIPAS39 WBP11 WNK1 ZBTB1

Column: 41598_2023_30892_MOESM3_ESM.xlsx-GSE48350-Unnamed_224
Caption: infection (Fig. 1a and Supplementary 1). Pathway Analysis of upregulated genes showed AGE-RAGE and p5**3**  Supplementary Information 3
Genes (37): ACTR1A ANKMY2 CCT4 CFLAR COX6B1 DCTN2 EHBP1L1 ERCC6L2 GJC1 ID3 KLHL22 MAP3K3 NDUFAF2 NECAP1 NGLY1 OTULIN PANK3 PEX7 POR PPOX PTPN4 RAD1 RAP2B RELCH RPP40 RTBDN RTN4IP1 SLC45A4 SNTB2 SNX9 SUB1 THAP6 TTC33 USE1 ZBTB5 ZFAND6 ZMPSTE24

Column: 41598_2023_30892_MOESM3_ESM.xlsx-GSE48350-Unnamed_225
Caption: infection (Fig. 1a and Supplementary 1). Pathway Analysis of upregulated genes showed AGE-RAGE and p5**3**  Supplementary Information 3
Genes (38): ACTR1B ADD1 ARPC5L BLOC1S6 CANX CD2BP2 CD59 CNOT10 CRYZL1 CYP46A1 DOLK DPY30 EIF3K GCLC GGNBP2 GRB2 HIVEP2 HNRNPA2B1 HNRNPH3 HNRNPUL1 KIAA1958 LASP1 LRRN3 LTV1 MAP3K3 MBTD1 PEX19 PNKP RANBP10 RPRD2 SFPQ SUB1 TACC2 TBC1D24 TRAF3IP2 VPS36 YIPF3 ZBTB4

Column: 41598_2023_30892_MOESM3_ESM.xlsx-GSE48350-Unnamed_226
Caption: infection (Fig. 1a and Supplementary 1). Pathway Analysis of upregulated genes showed AGE-RAGE and p5**3**  Supplementary Information 3
Genes (37): APPBP2 ATP6AP2 BABAM2 CARS1 CCND2 CCNF CD2BP2 DCUN1D5 DDX23 DENND6B EGR4 FAM76B FLYWCH1 GORASP2 HNRNPU LCMT1 MBTD1 MKKS MRE11 N4BP2 NDUFAF3 OTUD5 PRKCI PTK2B RB1CC1 RCOR1 SEC14L1 SLC25A38 SMARCAL1 SPRYD3 TIMM44 TMX2 TTC1 UBE3C UFC1 VPS16 YAP1

Column: 41598_2023_30892_MOESM3_ESM.xlsx-GSE48350-Unnamed_227
Caption: infection (Fig. 1a and Supplementary 1). Pathway Analysis of upregulated genes showed AGE-RAGE and p5**3**  Supplementary Information 3
Genes (34): AP4B1 ASXL1 AURKAIP1 COX7B DACT3 DCUN1D3 DENND5B EEF1D EIF1B EIF3I EXOSC1 FAM32A FAM78B FGFRL1 GALNT6 GBA2 ICA1 KLHL24 LARS1 MBNL1 MRTFA MYO9B ORMDL1 OSTF1 OTUD5 PPIA RRBP1 SEC14L1 SLC66A1 SRP19 ST3GAL3 TCF7 UBE2G1 ZNRD2

Column: 41598_2023_30892_MOESM3_ESM.xlsx-GSE48350-Unnamed_228
Caption: infection (Fig. 1a and Supplementary 1). Pathway Analysis of upregulated genes showed AGE-RAGE and p5**3**  Supplementary Information 3
Genes (39): AHI1 ARHGEF1 CLK4 CRY2 CSTF3 DNAAF2 ETV4 GALNT2 GCDH GLS HLTF HOMER1 HOMEZ HTRA2 KIF1B LRRN2 MAP3K1 MCM3AP MRE11 MRPS15 MRTFB MYO9B NABP1 NEU1 NLE1 NUP188 OTUD7B P4HB PCNP RNF6 SBF2 SLC35B4 SRP19 SS18L1 SUPT4H1 TRIM11 TTC31 TXNDC15 ZFAND6

Column: 41598_2023_30892_MOESM3_ESM.xlsx-GSE48350-Unnamed_229
Caption: infection (Fig. 1a and Supplementary 1). Pathway Analysis of upregulated genes showed AGE-RAGE and p5**3**  Supplementary Information 3
Genes (34): ANKHD1 ATP5PF CAAP1 CAND1 CCNJ COX8A DHX37 EPB41 EPOR ETV5 ICE1 IGSF8 IQSEC1 KIAA0753 MRPS11 MRTFA NECAP1 OGFOD1 PABPC1 PLEKHA4 PPP1R18 PRKCE RRBP1 SARAF SLC25A33 SPRYD4 TACO1 TAF4B TBCCD1 UBE2S VCP WDR54 YIF1A ZMIZ1

Column: 41598_2023_30892_MOESM3_ESM.xlsx-GSE48350-Unnamed_230
Caption: infection (Fig. 1a and Supplementary 1). Pathway Analysis of upregulated genes showed AGE-RAGE and p5**3**  Supplementary Information 3
Genes (39): AHCYL1 AP2A2 CAAP1 CBS CCNYL1 CDKN1C DEPDC5 EGR1 ETV5 EVA1B HDAC10 HMGCR ICE2 IGF1R IGF2R IQSEC3 LIAS LMLN LSM14A MAPK13 MED13L MIB1 MRPS12 NABP1 NCOA2 NIPAL3 OXLD1 PIK3R2 POFUT3 RAD51 RER1 SEL1L SLC30A5 SURF6 TMEM242 VMP1 WDR74 YIPF3 ZBTB1

Column: 41598_2023_30892_MOESM3_ESM.xlsx-GSE48350-Unnamed_231
Caption: infection (Fig. 1a and Supplementary 1). Pathway Analysis of upregulated genes showed AGE-RAGE and p5**3**  Supplementary Information 3
Genes (39): ATG9A CCDC88A CCNI CDK5RAP1 CNN2 COX20 DEGS1 DPF1 DYM EEF1D EIF3K EXT1 GALT GNB2 KNSTRN LYNX1 MAP3K1 MIS18A MRPS10 MYCBP2 OSGEP OXLD1 POGLUT3 PTGES2 PTPRF RNF7 RTN4 RTN4IP1 SETD5 SLU7 SMIM7 ST8SIA3 TMEM41B TNIP1 UBE3B WWC3 YIF1B ZBTB4 ZFAND6

Column: 41598_2023_30892_MOESM3_ESM.xlsx-GSE48350-Unnamed_232
Caption: infection (Fig. 1a and Supplementary 1). Pathway Analysis of upregulated genes showed AGE-RAGE and p5**3**  Supplementary Information 3
Genes (36): AIMP1 ANLN ASXL2 CCNH CDKN2AIP CMSS1 COX6A1 COX7C DCUN1D4 DYRK2 EEF1D ERCC6L2 GFOD2 GRK6 HOMER3 LARP1B LOXL3 MBTD1 MED13L MRPS33 MYL12A NCKIPSD NFYC OTUD5 PHF20 R3HDM4 RO60 SBF2 SLC30A1 STARD3NL TRA2B TRIM25 UBA1 UVSSA VMP1 WDR77

Column: 41598_2023_30892_MOESM3_ESM.xlsx-GSE48350-Unnamed_233
Caption: infection (Fig. 1a and Supplementary 1). Pathway Analysis of upregulated genes showed AGE-RAGE and p5**3**  Supplementary Information 3
Genes (37): AGPAT3 APOC1 ATF7IP CAAP1 CAMTA1 CCNF CHPT1 COMMD8 COX20 CYTH2 DDX3X EIF4A3 GFOD2 GMCL1 GNB1L GPAM IL12A LYAR MRPS31 MSRA MTX3 NDUFAF5 PCM1 PLEKHA4 POU3F2 PRPF40A RAB22A RAI1 SEC23IP SLC30A1 SLC66A1 SRP19 STAG1 TTF1 WDR41 WDR81 ZBTB5

Column: 41598_2023_30892_MOESM3_ESM.xlsx-GSE48350-Unnamed_234
Caption: infection (Fig. 1a and Supplementary 1). Pathway Analysis of upregulated genes showed AGE-RAGE and p5**3**  Supplementary Information 3
Genes (38): ASH2L CAND1 COMMD1 COMMD9 DDX3X DNAJB11 DPY19L1 DPY19L4 DYRK3 EIF4A3 GNAI3 GRK5 HERPUD1 HP1BP3 IFT46 KAT7 MAN1B1 MAP7D1 MYO9B NARF NDUFAF3 NEDD4 NLK NUDT2 PDLIM1 PRKDC REV3L SNW1 SNX5 TGOLN2 TIMM8B TRIM35 TTF1 TXN2 VPS36 WNK1 XYLT1 ZMPSTE24

Column: 41598_2023_30892_MOESM3_ESM.xlsx-GSE48350-Unnamed_235
Caption: infection (Fig. 1a and Supplementary 1). Pathway Analysis of upregulated genes showed AGE-RAGE and p5**3**  Supplementary Information 3
Genes (38): ACTB AGPAT5 AP2B1 ARHGEF26 BACH2 BLOC1S6 CAND2 CCNC COX5B DGUOK EIF3D ISOC2 KBTBD6 KLHL7 MCEE MYL12A MYO5B NARS1 NDUFAF1 NDUFAF3 NGLY1 OTULIN PEBP1 PINX1 PRKCE QSER1 RAP2B RBM39 SEC31A SFSWAP SYNCRIP TBC1D22B TDG TGOLN2 TNFAIP3 TXN2 ZNF706 ZNRD2

Column: 41598_2023_30892_MOESM3_ESM.xlsx-GSE48350-Unnamed_236
Caption: infection (Fig. 1a and Supplementary 1). Pathway Analysis of upregulated genes showed AGE-RAGE and p5**3**  Supplementary Information 3
Genes (36): ADAR AGPAT1 CALM3 CANX CCDC112 CCDC137 CCNG1 DCAF7 GAR1 GNG5 HMGB3 HOMEZ ID4 INTS1 NAPG NARS1 NOL12 NUDCD3 PDCD10 PDK1 POLD2 PPCS PRKRA REV1 RO60 RRM1 SGSM2 SLC1A1 SNX3 SORBS1 TNFAIP3 TNRC6A WDR36 YARS1 ZBTB3 ZDHHC4
